Paper: PMC11106887
Source: Rummagene, which extracts columns of genes from supplementary tables. Genes are given as human symbols even where the study used another organism, and not in the table's order.

Column: 40001_2024_1883_MOESM4_ESM.xlsx-Supplementary_Table_S1-gene
Genes (50): CD2, CCND1, CHAC1, CDKN2A, PLIN2, CA9, PYCARD, FASLG, TF, GZMA, VEGFA, ENO2, CASP5, GSDMC, HILPDA, TRIB3, ALOX5, DDIT4, PSAT1, SCD, GZMB, RRM2, MT1G, SLC2A12, MIOX, MT3, PROM2, PRF1, NLRP7, HAMP, BIRC3, CAV1, ACSF2, AIM2, IFNG, DCN, HMOX1, PCK2, ISG20, SLC2A14, ALOX15B, BTG2, F2, DRD4, NNMT, PLCB2, NOD2, TFAP2C, SLC2A3, TFR2
